Source: Rummagene, which extracts columns of genes from supplementary tables. Genes are given as human symbols even where the study used another organism, and not in the table's order.

Genes (698): ABCC3, ACTL6B, ACTR3, ACVR2B, ADAM12, ADAM22, ADCY5, ADGRL1, ADPGK, ADPRH, AGTRAP, AK2, AKAP9, ALDH5A1, ALMS1, ALOX5AP, AMER3, ANG, ANKRD26, ANKRD36, ANXA1, ANXA2, ANXA5, AP2S1, AP3B2, APBB1, APOBEC3C, APOBEC3D, APOBEC3F, APOBEC3G, ARFGEF3, ARHGAP18, ARHGAP44, ARHGDIB, ARHGEF9, ARID4A, ARID4B, ARK2C, ARMCX4, ARPC1B, ARPC2, ARPC4, ARPC5, ARPP21, ASH1L, ATCAY, ATP1A3, ATP5MF, ATP6V0A1, ATP6V0B, ATP6V1G2, ATP8A1, BACE2, BAZ2B, BCAP31, BCL2L12, BCL3, BCL7A, BCL7B, BDP1, BICRAL, BIRC6, BOD1L1, BOLA3, BPTF, BRD10, BRD3, BRSK2, BSN, BTAF1, BTRC, C1R, C1RL, C1S, CABP1, CACNA1I, CACNA2D2, CACNG2, CALU, CAMSAP2, CAMSAP3, CAPG, CAPZA1, CARD16, CASKIN1, CASP1, CASP4, CASP6, CASP8, CAST, CAVIN1, CBLN1, CCDC88A, CCSER2, CD151, CD164, CD248, CD276, CD58, CD63, CDH18, CDHR1, CDK5R1, CELF3, CELF4, CELF5, CEP295, CEP350, CEP68, CFI, CHD2, CHD6, CHD7, CHD8, CHD9, CHGA, CHGB, CHI3L1, CHI3L2, CHRM1, CHRNA4, CHRNB2, CILK1, CISH, CKMT1A, CKMT1B, CLASP2, CLCF1, CLEC5A, CLIC1, CMTM6, CNN3, CNNM1, CNNM2, CNTNAP2, COL1A1, COL4A1, COL4A2, COL6A2, COLGALT1, CPEB3, CPLX2, CPQ, CREBBP, CRHR1, CRTAC1, CRY2, CSMD3, CSTA, CTIF, CTSA, CTSB, CTSC, CTSZ, CTTNBP2, CUX2, CXCL10, CYFIP2, DAP, DDOST, DDX6, DEDD2, DENND2D, DGCR2, DHTKD1, DLGAP1, DLGAP3, DLL1, DNM3, DOK6, DOP1A, DPYD, DSCAM, DSCAML1, DST, DUSP26, EDEM2, EIF3A, EIF3CL, ELAVL2, ELF4, ELFN2, ELK3, EMILIN2, EML5, EMP3, EN1, ENG, EPC1, EPHA10, ERCC6, ERCC6L2, ERI1, EVA1B, F8A3, FAIM2, FAM110B, FAM114A1, FAM13C, FAM156B, FAM20A, FAM20C, FAM222A, FAXC, FBLL1, FBXL16, FBXL20, FCER1G, FCGBP, FCGR2A, FCGR2B, FCGR3A, FCHSD2, FKBP1C, FLRT1, FNDC3B, FRRS1L, FRY, FSTL1, FTL, GABBR1, GABRA3, GABRB3, GALNT5, GBP1, GDAP1, GDAP1L1, GDF15, GLA, GLB1, GLMP, GLRA3, GLRX, GNAL, GNAO1, GNG5, GPR179, GPR61, GPR65, GPX7, GPX8, GRIA2, GRIN1, GUSB, H2AC19, H2BC12L, H3-3A, H3-5, H4C15, HDAC1, HDAC4, HEATR5B, HECTD1, HECW1, HELZ, HEXB, HFE, HLA-DMA, HLA-DRA, HMOX1, HNRNPCL1, HOOK3, HOXA1, HOXA10, HOXA2, HOXA3, HOXA4, HOXA5, HOXA6, HOXA7, HOXA9, HOXB2, HOXB3, HOXC10, HOXC11, HOXC13, HOXC4, HOXC6, HOXC8, HOXC9, HOXD10, HOXD11, HOXD13, HRH3, HTR1A, HUWE1, IBSP, IFI30, IFNGR2, IFT56, IGF2BP3, IGFBP2, IGFBP7, IKBIP, IL1RAPL1, INA, INO80D, IQGAP1, ISG20, ITGA5, JMJD1C, JMY, JPH3, JPH4, KAT6A, KAT6B, KCNB1, KCNC1, KCNE3, KCNIP2, KCNIP3, KCNJ9, KCNK12, KDELR1, KDELR2, KDELR3, KDM3B, KDM7A, KIAA0040, KIDINS220, KIF13A, KIF1A, KIF21B, KIF2A, KIF3A, KIF3C, KIF5B, KIF5C, KLF12, KLHL28, KMT2A, KMT2C, KSR2, KYNU, LAMC1, LAMTOR2, LAP3, LCOR, LGALS1, LGALS3, LIF, LINGO1, LOX, LRIT2, LRRC4, LRRTM1, LRRTM4, LSP1, LY96, MADD, MAGED4, MAGED4B, MAP2K3, MAPK8, MAPK8IP2, MAPT, MAST1, MATR3, MBD5, MCF2, MCF2L2, MCUB, MDGA2, MDN1, MED13L, MIB1, MICAL3, MMP14, MOB1A, MRC2, MRPS12, MRPS15, MSN, MSR1, MTA3, MTMR7, MTMR9, MYCBP, MYL12A, MYL12B, MYO1G, MYT1, NACA2, NALCN, NALF1, NAMPT, NAP1L2, NAP1L3, NBR1, NCOA2, NDRG3, NECTIN1, NF1, NIBAN1, NIN, NIPBL, NLGN2, NMI, NMNAT2, NNMT, NOG, NPC2, NRSN1, NRXN1, NRXN2, NSD3, NSG2, NTAN1, NTNG2, NUMA1, NYAP2, OAZ1, OGA, OLFML3, OPHN1, OSMR, OSTC, OTP, OTUD7A, PABPC3, PAK3, PAK5, PATZ1, PCOLCE, PDCD1LG2, PDE2A, PDIA3, PDIA4, PDIA5, PDLIM1, PDPN, PDZD4, PDZD8, PEAK1, PFN1, PGAP4, PHACTR3, PHETA2, PHF2, PHF3, PHYHIPL, PI4K2B, PIGT, PIKFYVE, PIP4K2B, PLA2G2A, PLAU, PLAUR, PLBD1, PLEK2, PLK3, PLOD1, PLP2, PLSCR1, POLR2F, POLR2L, POTEE, POTEF, POTEI, POTEJ, POTEM, POU2F1, PPCS, PPIA, PPM1L, PRDM10, PRDM11, PRICKLE3, PRKCE, PRLHR, PRR36, PRTG, PSD, PSMC2, PTPN22, PTPN7, PTPRT, PTX3, PYGL, RAB11FIP4, RAB27A, RAB32, RAB34, RAB3C, RAB42, RABGAP1, RAC2, RALGAPA1, RALGPS1, RAP1B, RBMS1, RBSN, RC3H2, RDH10, REEP4, REPS2, RER1, REXO2, RHAG, RHOC, RICTOR, RIMS1, RIMS2, RIPK1, RIPPLY2, RNASE2, RNF135, RPN1, RPN2, RPRD2, RSF1, RTN3, RTP5, RUNDC3A, RUNX1, RUSC2, S100A11, S100A4, S100A6, SAA1, SAMD8, SAT1, SATB1, SCAI, SCAMP5, SCN3B, SCRT1, SDF4, SEC24D, SEMA6B, SERPINA1, SERPINA5, SERPINB1, SERPINB8, SERPINE1, SERPING1, SERPINH1, SGSM1, SH2D2A, SH2D4A, SH3GL2, SHANK2, SHC1, SHISA7, SHISAL1, SHOX2, SHPRH, SIRT1, SLC12A6, SLC16A3, SLC1A6, SLC25A27, SLC30A7, SLC39A1, SLC43A3, SLC7A14, SLC8A2, SLITRK1, SLITRK5, SMC3, SMG1, SMIM12, SMIM18, SMIM3, SMPD3, SNAP91, SOCS3, SOS2, SOX6, SOX8, SP100, SP140L, SPAG9, SPATS2L, SPHKAP, SPOCD1, SPTBN2, SQOR, SRGAP3, SRPX2, SRRM4, SSTR1, SSTR2, ST8SIA3, STAR, STEAP3, STX1B, STXBP1, SVOP, SYDE1, SYNGR1, SYNRG, SYP, SZRD1, TAFA2, TAGLN2, TAOK1, TASOR2, TBC1D24, TEF, TET1, TGIF1, THRA, TIMP1, TLCD3B, TMBIM1, TMED9, TMEM121B, TMEM151B, TMEM154, TMEM170B, TMEM205, TMEM214, TMEM230, TMEM255B, TMEM63C, TMEM71, TMOD2, TMSB10, TMSB4X, TMT1B, TNFAIP8, TNFRSF11B, TNFRSF12A, TNFRSF1A, TNFSF14, TNK2, TNKS2, TNR, TNRC6B, TNRC6C, TOM1L2, TPM3, TPM4, TPRG1, TRAM1, TRAPPC1, TREM1, TSPOAP1, TSPYL4, TTC3, TUB, TUBA1C, TUBB6, TWF2, TXNDC12, TYMP, UBN2, UBXN7, UNC13A, UNC5A, UNC79, UNC80, UPF2, UPP1, UQCRQ, USF3, USP11, USP27X, USP34, USP49, VAMP5, VASP, VDR, VIM, VMP1, VSTM2B, VWA5B2, WAC, WAPL, WASF1, WDFY3, WSCD2, XKR7, YIPF1, YLPM1, YPEL4, ZBTB37, ZC3H12B, ZCCHC14, ZDHHC22, ZKSCAN1, ZMIZ1, ZMYND11, ZNF197, ZNF236, ZNF248, ZNF25, ZNF292, ZNF33A, ZNF37A, ZNF445, ZNF609, ZNF638, ZNF778, ZNF91, ZSCAN29, ZYX
Column: jcav12p4295s2.xlsx-Table_S2_cadidate_genes_byWGCNA-TCGA_HiSeq
Caption: Supplementary tables  Click here for additional data file

Genes (247): ADAP1, AK5, ALOX5AP, AMN1, AMPH, ANO3, APLP1, ARHGAP18, ARPC1B, ARPP19, ASPA, ATL1, ATP6V1G2, BOK, BTBD8, C1R, C1orf54, CA11, CACNA2D3, CAMKV, CAPG, CAPN3, CARNS1, CASP1, CBLN2, CCNB1, CD163, CD200, CD63, CDH18, CDK5R2, CHGA, CKMT1A, CKMT1B, CKS1B, CLIC1, CNDP1, CNP, CPLX1, CREG2, CRYM, CSTA, CTSA, CYFIP2, CYP4X1, DBNDD2, DLG2, DMTN, DOCK3, EMP3, ENPP2, EPHB6, ERC2, ERMN, FAIM2, FAM114A1, FAXC, FBXO5, FUCA2, GABARAPL1, GHITM, GJB1, GLMP, GLRB, GLT1D1, GNG3, GNG5, GOT1, GRM3, GSTK1, HAT1, HAUS1, HEXB, HHATL, HLF, HNRNPAB, HPCA, HPCAL4, IFI30, IL13RA1, IPCEF1, IQGAP1, ITGA5, JAKMIP1, JAKMIP3, KDELR2, KIAA0319, KIAA0930, KIF3C, KLK6, LAMC1, LGALS1, LHFPL2, LHPP, LMTK1, LRP11, LY96, LYN, MADD, MAGEE1, MAL, MAL2, MAP2K4, MAP7D2, MAPK10, MAST3, MCM2, MCM3, MCUB, MICU3, MOAP1, MOBP, MOG, MRC2, MVP, NAP1L2, NAP1L3, NBPF1, NBPF10, NBPF11, NBPF12, NBPF14, NBPF15, NBPF19, NBPF26, NBPF8, NBPF9, NCAPG2, NDRG3, NECAP1, NIBAN1, NINJ2, NKIRAS1, NOL11, NRSN1, NXT1, OLA1, OSTC, PABPC1L2A, PABPC1L2B, PAIP2B, PAK3, PAK5, PBK, PCNA, PCP4L1, PDE2A, PDIA6, PDXP, PGAP4, PHYHIP, PI4KA, PIP4K2A, PLCL1, PLEKHH1, PLP2, PNCK, PNMA6A, PPFIA2, PPP1R14A, PPP2R2D, PPP3CA, PPP3CB, PRDX4, PREPL, PRKCZ, PRR18, PTPRN, PYGL, RAB13, RAB26, RAB27A, RAB3A, RAD51AP1, RBBP8, RBFOX1, RBMS1, RFC2, RFC4, RGS7BP, RNASEH2A, RNF135, ROGDI, RRM2, RTN3, RUNDC3A, RUNDC3B, RUSC2, S100A11, S100A4, SCN2A, SCN3B, SEC14L5, SEMA4D, SERPING1, SERPINH1, SHTN1, SLC12A5, SLC17A7, SLC25A4, SLC30A3, SLC31A2, SLC5A11, SLC9A6, SMC4, SMIM10L2A, SMIM10L2B, SMIM3, SMIM43, SNAP25, SNAP91, SNCA, SNRPB, SOWAHA, SPRYD3, SQOR, SST, ST6GALNAC3, STXBP1, SULT4A1, SYNGR3, SYNPR, SYP, SYT1, SYT4, TAFA1, TAFA2, TAGLN2, TAGLN3, TCIRG1, TERF2IP, THOC2, TIMP1, TMEM268, TNFRSF12A, TNFRSF1A, TPX2, TRMT13, TSPYL4, TTC7B, VIM, VSNL1, WASF1, WIPI1, XRN2, YJEFN3, ZNF536
Column: jcav12p4295s2.xlsx-Table_S2_cadidate_genes_byWGCNA-meta_GSE1
Caption: Supplementary tables  Click here for additional data file

Genes (67): ALOX5AP, ARHGAP18, ARPC1B, ATP6V1G2, C1R, CAPG, CASP1, CD63, CDH18, CHGA, CKMT1A, CKMT1B, CLIC1, CSTA, CTSA, CYFIP2, EMP3, FAIM2, FAM114A1, FAXC, GLMP, GNG5, HEXB, IFI30, IQGAP1, ITGA5, KDELR2, KIF3C, LAMC1, LGALS1, LY96, MADD, MRC2, NAP1L2, NAP1L3, NDRG3, NIBAN1, NRSN1, OSTC, PAK3, PDE2A, PGAP4, PLP2, PYGL, RAB27A, RBMS1, RNF135, RTN3, RUNDC3A, RUSC2, S100A11, S100A4, SCN3B, SERPING1, SERPINH1, SMIM3, SNAP91, STXBP1, SYP, TAFA2, TAGLN2, TIMP1, TNFRSF12A, TNFRSF1A, TSPYL4, VIM, WASF1
Column: jcav12p4295s2.xlsx-Table_S2_cadidate_genes_byWGCNA-Intersect_TCGA_and_meta_GSE1; jcav12p4295s2.xlsx-Table_S3_PAGs_unicox-All_sample
Caption: Supplementary tables  Click here for additional data file

Genes (100): ABLIM2, AGAP1, AMIGO2, AMZ1, B4GALT4, BMP4, BPI, BTBD3, CASP5, CASQ1, CCDC68, CCDC88B, CD48, CD86, CLXN, CMC1, COLQ, CUX2, CXCR2, CYB561, DLGAP4, DNAJC3, DNASE1L3, DTNBP1, ETS1, FAM180B, FERMT3, FN1, FZD1, GIMAP5, GOLGA7, GORASP2, GRB10, HDC, HLA-DQA2, HMHB1, HNRNPLL, HR, HRH2, IL10, IL18, IL23R, IPCEF1, JARID2, KLHL6, LPP, LRRFIP1, MAP3K5, MDGA1, MDGA2, MMRN1, MPIG6B, MSLN, MXRA8, NAP1L1, NCOR2, NEDD9, NRCAM, NRSN1, PAK3, PCSK2, PEBP4, PHLDA3, PKDCC, PLTP, PPP1CC, PROK1, PSD2, PTGS2, RGS1, RRAS, RRM2, RUNX2, S100A8, SCMH1, SCOC, SCUBE3, SFN, SFRP5, SHISA6, SIRPB2, SLC49A3, SPECC1, SPMIP3, STIM2, TAGAP, TARP, TBPL1, TGFBI, TNFAIP8, TP63, TPK1, TRIM66, TRIM74, TTYH3, UXS1, YTHDC2, ZC3H12A, ZC3H12C, ZNF608
Column: jcav12p4295s2.xlsx-Table_S7_154_methylation_probe-Gene_Symbol_y
Caption: Supplementary tables  Click here for additional data file

Genes (307): ABCC2, ACER2, ACTA2, ADAMTS14, ADAMTSL1, ADD3, ADIRF, ADK, AGAP5, ALDH18A1, ANAPC16, ANKRD1, ANKRD2, ANKRD22, ANXA7, AP3M1, ARHGAP19, ASCC1, ATAD1, ATOH7, AVPI1, BBIP1, BLNK, BLOC1S2, BMPR1A, BNC2, BRD10, BTAF1, BTRC, C10orf105, C10orf62, C9orf72, CAAP1, CALHM3, CAMK2G, CC2D2B, CCAR1, CCDC171, CCNJ, CD274, CDH23, CDKN2A, CDKN2B, CEP55, CER1, CH25H, CHCHD1, CHST3, CHUK, CNNM1, CNTLN, COL17A1, COMTD1, COX15, CPEB3, CPN1, CRTAC1, CUTC, CWF19L1, CYP26A1, CYP26C1, CYP2C18, CYP2C19, CYP2C8, CYP2C9, DDIT4, DDX21, DDX50, DENND4C, DLG5, DMAC1, DMRTA1, DNA2, DNAJB12, DNAJC9, DNMBP, DNTT, DPCD, DUSP29, ECD, ELAVL2, ENTPD1, ENTPD7, EQTN, ERLIN1, ERMP1, EXOC6, EXOSC1, FAM149B1, FAM25A, FAS, FBXW4, FFAR4, FGFBP3, FOCAD, FRA10AC1, FRAT1, FRAT2, FREM1, GLDC, GLUD1, GOLGA7B, GOT1, GSTO1, GSTO2, HACD4, HAUS6, HECTD2, HERC4, HHEX, HIF1AN, HNRNPH3, HOGA1, HPS1, HPSE2, HTR7, IDE, IFIT1, IFIT1B, IFIT2, IFIT3, IFIT5, IFNA1, IFNA10, IFNA13, IFNA14, IFNA16, IFNA17, IFNA2, IFNA21, IFNA4, IFNA5, IFNA6, IFNA7, IFNA8, IFNB1, IFNE, IFNK, IFNW1, IFT74, IL33, INSL4, INSL6, ITPRIP, IZUMO3, JAK2, KAT6B, KAZALD1, KCNMA1, KDM4C, KIF11, KIF20B, KIFBP, KLHL9, KLLN, LBX1, LCOR, LGI1, LINGO2, LIPA, LIPF, LIPJ, LIPK, LIPM, LIPN, LOXL4, LRMDA, LRRC19, LURAP1L, LZTS2, MARVELD1, MCU, MICU1, MINPP1, MLANA, MLLT3, MMRN2, MMS19, MORN4, MPDZ, MRPL43, MRPS16, MSS51, MTAP, MXI1, MYOF, MYOZ1, MYPN, NDST2, NDUFB8, NEURL1, NFIB, NOC3L, NUDT13, NUTM2A, NUTM2D, OIT3, OPALIN, P4HA1, PANK1, PAPSS2, PAX2, PBLD, PCBD1, PCGF5, PDCD1LG2, PDCD4, PDE6C, PDLIM1, PDZD7, PGAM1, PI4K2A, PIK3AP1, PKD2L1, PLA2G12B, PLAA, PLAU, PLCE1, PLGRKT, PLIN2, POFUT4, POLL, POLR3A, PPP1R3C, PPP3CB, PSAP, PSIP1, PTEN, PTPRD, PYROXD2, R3HCC1L, RANBP6, RBP4, RLN1, RLN2, RNLS, RPP30, RPS24, RPS6, RRAGA, RRP12, RUFY2, SAMD8, SAXO1, SCD, SEC24C, SEC31B, SEMA4G, SFR1, SFRP5, SFXN3, SH3GL2, SH3PXD2A, SHLD2, SHOC2, SIRT1, SLC16A12, SLC24A2, SLC25A16, SLC25A28, SLC29A3, SLC35G1, SLF2, SLIT1, SLK, SMNDC1, SNAPC3, SNCG, SORBS1, SORCS1, SORCS3, SPOCK2, SRGN, STAMBPL1, STN1, STOX1, SUPV3L1, SYNPO2L, TBATA, TCTN3, TEK, TET1, TLL2, TLX1, TM9SF3, TNKS2, TPD52L3, TTC39B, TUSC1, TYRP1, UBTD1, UHRF2, UNC5B, USP54, VCL, VDAC2, VPS26A, VSIR, WNT8B, XPNPEP1, ZDHHC16, ZDHHC21, ZFYVE27, ZMIZ1, ZNF503, ZNF518A, ZSWIM8
Column: jcav12p4295s2.xlsx-Table_S8_CNV-Gene_Symbol
Caption: Supplementary tables  Click here for additional data file

Genes (211): ADAM28, ADAM7, ADAMDEC1, ADGRA2, ADHFE1, ADRA1A, ALKAL1, ARFGEF1, ARMC1, ASPH, ATP6V0D2, ATP6V1H, BHLHE22, BNIP3L, BPNT2, BRF2, C8orf34, C8orf88, CA1, CA13, CA2, CA3, CA8, CACNA2D1, CALB1, CCDC25, CD36, CDCA2, CHCHD7, CHD7, CHMP4C, CHRNA2, CLU, CLVS1, CNBD1, CNGB3, COPS5, CPA6, CPNE3, CRH, CRISPLD1, CSPP1, CYP7A1, CYP7B1, DCAF4L2, DCTN6, DECR1, DNAJC5B, DOCK5, DPYSL2, DUSP26, DUSP4, E2F5, EBF2, ELOC, ELP3, EPHX2, ERLIN2, ESCO2, EXTL3, EYA1, FABP12, FABP4, FABP5, FABP9, FAM110B, FBXO16, FZD3, GDAP1, GGH, GNAI1, GNAT3, GNRH1, GOLGA7, GOT1L1, GSR, GTF2E2, HEY1, HGF, HMBOX1, HNF4G, IL7, IMPA1, INTS9, JPH1, KCNB2, KCNU1, KCTD9, KIF13B, LACTB2, LEPROTL1, LRRCC1, LY96, LYN, LYPLA1, MBOAT4, MCMDC2, MMP16, MOS, MRPL15, MRPS28, MSC, MTFR1, MYBL1, NBN, NCOA2, NECAB1, NEFL, NEFM, NKAIN3, NPBWR1, NSMAF, NUGGC, OPRK1, OSGIN2, OTUD6B, PAG1, PBK, PCMTD1, PDE7A, PENK, PEX2, PI15, PIP4P2, PKIA, PLAG1, PLPBP, PMP2, PNMA2, PNOC, PPDPFL, PPP1R42, PPP2CB, PPP2R2A, PRDM14, PREX2, PSKH2, PTK2B, PURG, PXDNL, RAB11FIP1, RAB2A, RALYL, RB1CC1, RBIS, RBPMS, RDH10, RGS20, RIPK2, RMDN1, RNF122, RP1, RPL7, RPS20, RRS1, SBSPON, SCARA3, SCARA5, SDCBP, SDR16C5, SEMA3C, SFRP1, SGK3, SLC10A5, SLC7A13, SLCO5A1, SMIM18, SNTG1, SNX16, SOX17, ST18, STAU2, STC1, STMN2, STMN4, SULF1, TCEA1, TCF24, TCIM, TERF1, TEX15, TGS1, TMEM64, TMEM68, TMEM70, TNFRSF10B, TOX, TPD52, TRAM1, TRIM35, TRIM55, TRPA1, TTPA, UBE2W, UBXN2B, UBXN8, VCPIP1, VXN, WRN, WWP1, XKR4, XKR9, YTHDF3, ZBTB10, ZC2HC1A, ZFAND1, ZFHX4, ZMAT4, ZNF395, ZNF703, ZNF704
Column: jcav12p4295s2.xlsx-Table_S8_CNV-Gene_Symbol_1
Caption: Supplementary tables  Click here for additional data file

Paper: PMC8176424
